Paper: PMC8356043
Gene lists read by software from the paper's tables and supplementary files (Rummagene). Names were converted to human gene symbols, whatever the organism studied; row order is not kept.

Column: Table2.docx-0-Gene_Name; fphar-12-670146.nxml--Gene
Caption: Click here for additional data file
Genes (5): CASP3, IL1B, IL6, NFKBIA, TNF

Column: fphar-12-670146.nxml--Target_gene
Caption: and IL-1B by its main content Ginsenoside Re. The docking details were recorded in **Table 8**  Molecular docking score (kcal/mol)MOL000358NFKBIATNFIL-6IL1BCASP3
Genes (10): BAX, BCL2, CASP3, CASP8, IFNG, IL6, JUN, NFKBIA, TNF, TP53
